Source: Rummagene, which extracts columns of genes from supplementary tables. Genes are given as human symbols even where the study used another organism, and not in the table's order.

Genes (6): DRD2, FOXP2, H2BC17, MAML3, MED27, TRAF3
Column: 12864_2024_Article_10536.nxml-Table_2-GENE

Paper: PMC11212162
